Paper: PMC11050377
Source: Rummagene, which extracts columns of genes from supplementary tables. Genes are given as human symbols even where the study used another organism, and not in the table's order.

Column: ijms-25-04450.nxml-Table_2-Membrane_Transporter
Genes (8): ABCA1 ABCB1 AQP9 ATP7A SLC11A2 SLC2A1 SLC39A4 SLC40A1
